Gene lists read by software from the paper's tables and supplementary files (Rummagene). Names were converted to human gene symbols, whatever the organism studied; row order is not kept.

Genes (5): CDH23, WWC1, UBASH3A, SERAC1, DNAJB6
Column: 13148_2024_1673_MOESM1_ESM.docx-9-Nearest_gene_s

Paper: PMC11077860
